Paper: PMC1316118
Gene lists read by software from the paper's tables and supplementary files (Rummagene). Names were converted to human gene symbols, whatever the organism studied; row order is not kept.

Column: gni190.nxml--Gene
Caption: in genomic environments distinguished by their repetitive sequence composition, i.e. that were either densely (**Table 4**)  Variation among replicate microarray studies for different genesHOXB1TEKT3MICAHLA-SX-alphaMHC Class I 3.8-1TNFalphaCD9ABL1 (5′ IVS1b)ZFYVE26TNRC5GAPDHSRP14
Genes (8): CD9, CNPY3, GAPDH, HOXB1, MICA, SRP14, TEKT3, ZFYVE26
